Paper: PMC4245195
Gene lists read by software from the paper's tables and supplementary files (Rummagene). Names were converted to human gene symbols, whatever the organism studied; row order is not kept.

Column: pone.0112043.s003.doc-0-Target_Gene
Caption: miR-125b, miR-130a, miR-143, miR-145, miR-146a, miR-210 and miR-221 known to be associated with ISR (**Table S3**)  List of 10 miRNAs and their target gene. (DOC)  Click here for additional data file
Genes (261): ABCB9, ABCC4, ACVR1B, AKT1, ANKRD46, APAF1, APC, APP, ARPC5, ATM, ATP11C, ATXN1, BAK1, BASP1, BBC3, BCL2, BDNF, BMF, BMPR1B, BMPR2, BNIP3, BRCA1, BRCA2, BTG2, CASC3, CASR, CBFB, CBX1, CCNA2, CCR1, CD40LG, CDC25A, CDK10, CDK2AP1, CDK4, CDKN1A, CDKN1B, CDKN1C, CDKN2A, CDKN3, CFH, CGN, CHD9, CLASP2, CLINT1, COL1A1, CORO1A, CPEB2, CPEB4, CSF1, CXCL12, CXCL8, CXCR4, CYP24A1, DACT3, DAXX, DDAH1, DDIT4, DENND6A, DERL1, DFFA, DKK1, DMD, DNMT3A, E2F1, E2F2, E2F3, EFNA3, EGFR, EGR2, EIF2S1, EIF4A2, EIF4E, EIF4EBP1, ELK3, ERBB2, ERBB3, ERBB4, ESR1, ETS1, FADD, FAF1, FAS, FGFR3, FGFRL1, FLI1, FMOD, FNDC3B, FOS, FOXO3, FOXP3, FSCN1, FZD3, FZD7, GLI1, GPD1L, GRIN2A, HECTD1, HMGA1, HMGA2, HNRNPK, HOXA1, HOXA10, HOXA3, HOXA5, HOXA9, HOXC13, HRAS, ICAM1, ID1, IFNB1, IGF1R, IGF2, IL1B, IRAK1, IRAK2, IRF4, IRS1, ISCU, ITGA5, JAG1, JAZF1, JMY, KCNS3, KIF22, KIT, KLF13, KLF4, KRAS, KRT7, LACTB, LATS2, LIF, LIN28A, LIN28B, LRRFIP1, LYPLA2, MAFB, MAPK7, MARCKS, MDGA1, MEF2C, MEOX2, MIB1, MID1IP1, MKNK2, MMP13, MMP16, MPRIP, MRE11, MSH2, MSH6, MT-CO2, MTA2, MTAP, MUC1, MYC, MYO6, MYORG, MYRF, NAIP, NCAM1, NCAPG, NCOA3, NFAT5, NFKB1, NIPBL, NKIRAS2, NPTX1, NUMB, P4HB, PA2G4, PABPC1, PARP8, PCBP1, PDCD4, PDHA2, PIM1, PLAT, PLEKHA8, PLK1, PLOD3, POU5F1, PPARG, PPAT, PPIF, PPM1D, PPP2R2A, PPP3CA, PRDM1, PTAR1, PTEN, PTPN1, PTX3, PYM1, QSOX2, RAD52, RAF1, RASGRP1, RDX, RECK, REST, RET, RHOA, RHOB, RNF144A, ROBO2, ROCK1, RPL29, RPS7, RTN4, SAMD10, SEH1L, SEL1L, SELE, SERPINB5, SERTAD2, SLC35A4, SLC7A1, SLC7A6, SMARCD2, SMCHD1, SMO, SOX2, SOX5, SPATS2L, SPRY2, SRGAP1, STAT1, STAT3, TAC1, TCEAL1, TGFBI, TGFBR2, TGFBR3, TGIF1, TIAM1, TICAM1, TIMP3, TIRAP, TLR2, TM9SF3, TMOD3, TNFAIP3, TNPO1, TOPORS, TP53, TP53BP2, TP53I11, TP53INP1, TP63, TPM1, TRAF6, UBQLN1, ULK3, VDR, WFS1, XPA, YES1, YY1, ZNRD2
